Paper: PMC7058537 (part 1 of 2)
Gene lists read by software from the paper's tables and supplementary files (Rummagene). Names were converted to human gene symbols, whatever the organism studied; row order is not kept.

Column: 41588_2019_564_MOESM3_ESM.xlsx-Table2-Affected_Boundaries-Supplementary_Table_2_Recurrently_Affected_Boundaries_Near_To_Known_Cancer_Driver_Genes
Caption: Previous reports have indicated that TADs are a largely cell-type-invariant feature of genome organization4,**1**  Supplementary Tables 1–11
Genes (37): AKT2 APC ARID1A BCL2 BRCA1 BRD4 CCND1 CD274 CDKN2A CTNNB1 EGFR ERBB2 ERG IGF1R IKZF2 JAK2 JUN KDM6A KIAA1549 KIT KMT2D MDM2 MECOM MET MYC NF1 PDGFRA PIK3CA PTEN PTPRD RB1 RBFOX1 SETD2 SMAD4 SOX2 TERT TP53

Column: 41588_2019_564_MOESM3_ESM.xlsx-Table5-Deletions_TADs-Unnamed_3
Caption: Previous reports have indicated that TADs are a largely cell-type-invariant feature of genome organization4,**1**  Supplementary Tables 1–11
Genes (458): AAK1 ABCA6 ABHD14A ABHD5 ABRA ACADS ACVRL1 ADAP2 ADCY5 ADRA1D AGAP1 AIG1 AJAP1 AKIRIN2 ALG6 ANKRD1 ANO6 AP2S1 APAF1 AR ARHGAP32 ARHGEF3 ARID3A ARL4C ARL6IP4 ARSI ATAD1 ATG4C ATP2A3 ATP8B4 ATP9A AUTS2 AXIN2 B3GNT2 BANK1 BARD1 BCAR3 BCL2L14 BCOR BCR BMP8B BNC1 BRINP2 C1GALT1 C1QB C1orf174 CACNA1D CASC3 CAV1 CCDC81 CCZ1B CD200 CD96 CDC42EP3 CDH3 CDON CHIC1 CHST15 CHTF8 CIAO3 CLEC16A CLEC19A CLK1 CMIP CMTM3 CNNM2 CNST CNTF COL21A1 CPNE1 CSDE1 CSPG5 CTSO CTTN CUEDC1 CWC27 CXCL11 CYP26A1 CYTIP DCAF15 DCP1A DCUN1D1 DDX19A DDX53 DDX60L DEPTOR DIPK2B DLG2 DNAH14 DNAJC12 DNAJC27 DNMT1 DNMT3A DOCK6 DSEL DST DUS2 DUSP10 DUSP16 DUSP18 DUSP6 E2F6 EGR2 EHHADH EIF5 ELAVL4 ELMO1 ELOB ELP5 EMP2 EPB41L2 EPHA4 EPHX1 ERC1 ERCC1 ERG ERN1 ETV5 EXOC2 FAM167A FAM78B FBLN1 FBXL22 FBXO30 FCGR3B FEM1B FGF12 FGF14 FIBIN FLT3 FNDC1 FOXF2 FOXO1 FSIP2 FUT8 GCA GEM GGACT GJC3 GKAP1 GLIS3 GMDS GMPPB GMPR GNA14 GNB5 GOT1L1 GPS2 GRB7 GRIA1 GRIA2 GRID1 GSPT1 GTF2F1 GTF2H5 HAPSTR1 HAUS7 HAUS8 HEPH HERC1 HES1 HES4 HEY2 HEYL HHAT HLA-C HMCN1 HMGN2 HNRNPU HP1BP3 HSPH1 IER3 IFNA2 IFNB1 IFNE IKBIP INO80 INSR IRAK3 IRF2BP2 IRX1 ISYNA1 ITGA5 ITM2B IYD JCAD JMY KCNE4 KCNK1 KCNN2 KCNS3 KCNU1 KIAA2013 KIF26B KRTAP11-1 LAMP2 LAPTM4B LARP7 LEPR LIPH LMBR1 LONP2 LOXHD1 LRMDA LRRC37A3 LRRN1 LRRN3 LSM14A LYRM4 LYSMD3 MAN1A1 MAN1C1 MANSC1 MAP10 MAPK4 MAS1 MAU2 MB21D2 MBOAT2 MCTP1 MDH1 ME2 MED10 MED30 MED4 MEOX1 MFGE8 MFN1 MID1 MLLT3 MMP13 MMP16 MNX1 MRO MSTN MTMR8 NAB1 NAT2 NBPF6 NCKAP5 NCOA2 NDUFS5 NEK10 NEURL1B NF1 NGF NIF3L1 NIPAL4 NIPBL NLN NME6 NMNAT3 NOVA1 NPFFR1 NPHP4 NPNT NR3C1 NRG3 NTNG1 NTPCR NUBPL NUP160 OR2C1 OTUD4 OXTR P2RY12 PACSIN2 PAX6 PAX9 PCBD1 PCDHA1 PDCD6IP PDE4D PDPK1 PEPD PGAP1 PHF14 PHF20L1 PID1 PIGH PIP4P2 PITX2 PJA1 PKD2 PLA2G6 PLBD1 PLCB1 PLEKHH1 PLEKHM1 PLPP1 POLR2A PPARGC1A PPM1D PPP1R36 PPP1R3G PRDM5 PRKD1 PRKG2 PRMT6 PRR7 PRSS22 PSD3 PSMD12 PSMD7 PTBP3 PTEN PTP4A2 QPRT QTRT1 RAB40AL RADIL RANBP3 RASGEF1B RASGRP4 RASL11B RBM47 RBM6 RBMS3 RBX1 RCBTB2 RCOR1 RDH10 RGS17 RGS18 RHBDF2 RIF1 RND1 RNF113B RNF135 RNF185 ROR1 RPS12 RPS6KA1 RUNX1 RUNX1T1 SACK1F SAMHD1 SARDH SATB1 SCAF4 SCARA3 SDC2 SERTAD2 SETMAR SH3BP4 SHANK2 SHFL SIL1 SIRT2 SKA1 SLC16A1 SLC1A3 SLC29A3 SLC2A10 SLC41A3 SLC49A3 SLC4A11 SLC8B1 SMAD7 SMARCA2 SMCO2 SMG6 SMIM14 SMURF2 SMYD4 SNTA1 SNX9 SOS1 SOX5 SOX9 SP5 SPATA17 SRBD1 SRPK1 SRRM1 SSBP3 STMN1 STS SUCLG2 SULF2 SUSD1 SWT1 TASP1 TAX1BP1 TBC1D2 TBC1D22A TBCA TBCC TBL1X TCIM TCIRG1 TENT5C THBS4 TLE2 TMED10 TMEM106C TMEM132E TMEM144 TMEM150C TMEM156 TMEM17 TMEM213 TMEM242 TMTC1 TNFRSF17 TNFSF15 TP53AIP1 TRAF5 TRAP1 TRIM26 TRIO TSC2 TSPYL5 TUBG1 TUBGCP5 TUFT1 TWIST2 TXNDC5 UBL3 UBQLN2 UBR2 UFM1 UGCG UHRF2 UNC13C USP12 USP25 USP38 UTRN VANGL1 VIM VIP VPS37B VSIG4 WASHC5 WDR26 WDR75 WNT4 WNT5A WSB1 XAB2 XBP1 XRN1 YTHDF3 ZBTB44 ZFAND3 ZFP36L2 ZFPM2 ZNF213 ZNF318 ZNF346 ZNF354C ZNF366 ZNF444 ZNF467 ZNF469 ZNF664 ZNF821

Column: 41588_2019_564_MOESM3_ESM.xlsx-Table5-Deletions_TADs-Unnamed_5
Caption: Previous reports have indicated that TADs are a largely cell-type-invariant feature of genome organization4,**1**  Supplementary Tables 1–11
Genes (455): AADACL3 ABCB7 ACAA2 ACBD3 ACKR3 ACOT9 ACTA2 ACTB ADAM18 ADAMTS14 ADAMTSL1 ADAT3 ADCY9 AGAP1 AGXT AHCTF1 AKAP13 ALDH8A1 ALG2 AMELX AMZ2 APOH AR ARHGAP29 ARHGAP35 ARMC1 ARRDC3 ARSJ ASPG ASTN2 ATF4 ATF7IP ATP1A1 ATP2B1 BACE2 BAG2 BARX2 BEND6 BHLHE40 BLTP3B BRIP1 BTLA C12orf60 C4orf46 CACHD1 CACNA2D3 CACNA2D4 CACNG1 CALCRL CAMTA1 CAND1 CAPN8 CASP8 CAVIN2 CBLN1 CBR3 CCDC14 CCDC167 CCDC80 CD320 CD70 CDC42BPA CDC5L CDH13 CDK2AP1 CDKN2C CDKN2D CEP112 CERS4 CH25H CHDH CHMP4B CHODL CHRNA9 CHST3 CLK4 CMC1 CNOT6 COL5A1 COPRS COPS4 COPS8 COQ2 COX6C CPPED1 CREB5 CREBRF CTC1 CYP2C9 DAAM2 DCC DEPDC1B DGKH DHFR DIPK2A DLEU7 DMAC1 DMRTA1 DNASE1L2 DOCK10 DOK6 DPY19L4 DXO E2F4 EBF1 EDA2R EED EGLN3 EIF5 ELAVL2 ELOVL7 EMC2 EMP1 ENC1 EPAS1 EPB41L1 EPC1 EPHB3 ESYT2 ETAA1 ETFBKMT ETV5 EXOSC9 EYA1 EYA4 EZR FAM110D FAM114A2 FAM241A FBXL7 FBXO27 FBXO36 FEM1A FEM1C FGF1 FIGN FIP1L1 FLRT3 FLT1 FOXA1 FOXC1 FOXG1 FOXO1 FRAS1 FUT8 GABPB1 GAL GALNT17 GARIN6 GASK1B GDF6 GDNF GFRA2 GGNBP2 GGPS1 GIMAP2 GLCCI1 GLIS2 GLRX2 GLUD2 GOT1L1 GPATCH8 GPBP1 GPCPD1 GPR161 GPRC5B GRID1 GRM1 GYPE HADHB HAS2 HAS3 HES1 HIKESHI HLA-E HMGB1 HNRNPD HNRNPR HORMAD2 HSF2 HSPA12B HUNK HYDIN IFIT1 IGSF3 IL17RD INIP INTS10 IRF2BP2 ITGBL1 ITPKA KAT6A KCNAB2 KCNK1 KCNMA1 KDM1B KDM6B KEAP1 KIF18A KIT KRT17 LAMP5 LBR LDLR LGALSL LHFPL4 LIMA1 LITAF LONRF1 LPGAT1 LPP LRRC43 LY6G5C LYPLAL1 LYST MANBA MANF MAP2K6 MAP3K12 MAP3K6 MAP4 MAST4 MCHR1 MED10 MEIOC METTL8 MEX3C MGAT5 MID1 MITF MREG MROH8 MRPL20 MTRFR MTUS2 MYCL MYCT1 MYLK4 MYO1B MYOZ3 NAB1 NAGPA NALF2 NBPF3 NCAPG2 NDN NEDD4 NEK2 NEUROG3 NID1 NIPAL2 NPEPPS NQO1 NRN1 NSD2 NSUN6 NTM NTRK2 ODR4 OLFML2B OPHN1 OR1F1 OR4B1 OSR1 OTX1 OXR1 P2RY1 PAF1 PAFAH1B1 PAPSS1 PAPSS2 PAQR5 PARP16 PCOLCE PCYOX1 PDE4B PDGFD PDS5B PHF11 PIAS2 PLPP3 PNLDC1 PNRC1 POLG POU5F1B PPARA PPM1B PPM1K PPP1R1A PPP1R3C PRELID2 PRG4 PRPF40A PRR14L PRRG4 PRSS27 PTGER1 PTHLH RAB10 RAB11B RAB32 RAD51B RARA RASAL2 RASSF8 RAVER2 RBM19 RCL1 REEP3 RFX3 RGS3 RHOBTB3 RHOH RIPK2 RNF121 RNF166 ROR1 RPA3 RPL11 RPL30 RPS6KA1 RREB1 RSBN1 RSPO2 RSPO3 RTL6 RTP4 RXFP1 S100PBP SATB2 SCAF8 SCAMP1 SCARA5 SCARB1 SCCPDH SCFD1 SEMA5A SETDB2 SFI1 SGIP1 SGO1 SGPP2 SGTB SH2D4A SH3RF1 SKA2 SLC10A2 SLC10A7 SLC15A1 SLC22A2 SLC25A20 SLC25A24 SLC27A1 SLC35B3 SLC35F3 SLC38A1 SMAP2 SMARCA4 SMCP SMYD3 SNTB1 SNX22 SNX9 SOCS1 SOD3 SOS1 SP110 SPC24 SPIN3 SPOCK2 SRSF2 SSTR2 ST14 ST3GAL4 ST7 STAC STMN1 STN1 STRADB STT3B STX11 STX3 SULT2A1 SUPT3H SUSD2 SYTL2 TACC3 TAF1B TAOK1 TAS1R1 TASOR TBX15 TBXAS1 TCEAL4 TCP10L TEF TENT2 TFDP2 TIAM2 TLE4 TMEM106B TMEM135 TMEM167B TMEM170A TMEM178A TMEM181 TNFRSF11B TRIB2 TRIM45 TRIQK TSHZ2 TTC14 TTC32 TUBA1A UBE2D2 UBE2W UCHL1 UNKL UROC1 USP9X VASH1 VBP1 VCX3B VPS41 VPS54 WDR48 WDR72 WDSUB1 WDTC1 WRAP53 WRNIP1 WSCD1 XKR8 XXYLT1 YIPF6 ZCCHC8 ZFAT ZFHX3 ZFP36L1 ZFP69B ZMYND8 ZNF253 ZNF277 ZNF30 ZNF354A ZNF660 ZNF667 ZNF674 ZNF695 ZNF700 ZNF737 ZNF768 ZNFX1 ZRANB1 ZSWIM6

Column: 41588_2019_564_MOESM3_ESM.xlsx-Table6-Duplications_TADs-Unnamed_3
Caption: Previous reports have indicated that TADs are a largely cell-type-invariant feature of genome organization4,**1**  Supplementary Tables 1–11
Genes (1286): AAK1 ABCA4 ABCA7 ABCC11 ABCC3 ABCF1 ABCG1 ABHD13 ACKR3 ACP2 ACSL4 ACTA1 ACTA2 ACTN1 ACTR1A ACTR6 ADAM19 ADAMTS14 ADAMTS2 ADAMTS3 ADAR ADARB2 ADK ADNP ADPGK ADRA1B ADRA2C AFF3 AFG2A AGAP1 AGO1 AGO4 AGPAT4 AGR3 AGTR1 AGTRAP AHCY AIG1 AKAP1 AKAP8L AKR1C4 AKR1D1 AKT3 ALDH2 ALDOC ALPL AMFR AMN AMOTL2 AMPH ANGPTL2 ANKRD1 ANKRD12 ANKRD18B ANO2 ANO6 AOX1 AP1G1 AP1M2 AP2S1 AP3M1 APBB2 APCDD1L APOA1 APOL1 AR ARB2A ARCN1 AREG ARFGEF2 ARFIP1 ARHGAP29 ARHGAP32 ARHGAP33 ARHGAP42 ARHGAP5 ARHGEF37 ARID3A ARID5B ARL15 ARMC9 ARNT2 ARPP19 ASB13 ASCC1 ATF7IP2 ATG16L2 ATG4C ATL1 ATOH7 ATOSA ATP1B3 ATP2B1 ATP5MC2 ATP5MG ATP5MK ATP6V0E2 ATXN10 ATXN7L1 AUH AURKB AUTS2 AXIN2 B3GALT6 B3GNT5 B4GALT4 BABAM2 BAG3 BAIAP2L2 BANP BARX1 BBS2 BCAR3 BCL2L10 BCL2L11 BCL9L BICD1 BIN1 BLVRA BMF BMP4 BMP5 BOC BORCS5 BPGM BPIFA2 BPNT2 BRAP BRCA1 BRD4 BTF3 BTF3L4 BTN2A1 BUB1 C11orf24 C12orf75 C15orf61 C17orf100 C18orf21 C1QB C1QL1 C1QTNF7 C1orf122 C1orf159 C1orf167 C1orf54 C2CD4B C5 C5AR2 C5orf22 C5orf63 C6orf52 CAB39 CABCOCO1 CACNA1A CACNA2D1 CACNB4 CADM1 CALCOCO1 CALHM3 CALM1 CALML3 CAMKK2 CAMSAP1 CAMTA1 CAPN8 CARF CASQ1 CASS4 CASZ1 CATSPERB CBFB CBX6 CCDC148 CCDC51 CCDC54 CCDC60 CCDC66 CCDC81 CCDC88A CCL24 CCN2 CCN5 CCNDBP1 CCNG2 CCNJL CCNQ CD2 CD28 CD300A CD38 CD96 CDC25A CDC40 CDC42EP3 CDCA7L CDH1 CDH13 CDH23 CDH3 CDH5 CDK12 CDKL1 CDKN2C CDON CDS1 CEACAM19 CELF1 CENPO CENPP CEP95 CEP97 CERS2 CFL2 CHCHD5 CHIT1 CHKA CHMP6 CHN2 CHRNB4 CHST7 CHST9 CIBAR1 CIBAR2 CKS1B CLDN23 CLEC14A CLIC4 CLIP1 CLK3 CLNS1A CLPX CLTB CLU CMKLR1 CMYA5 CNR1 COG6 COL13A1 COL21A1 COL5A2 COMT COPG1 COQ10A COX7A2L CP CPE CPLX3 CPNE1 CPNE2 CRAMP1 CREBBP CRLF3 CRMP1 CRTC3 CRY1 CRYBA4 CSNK1E CSPG5 CTNNA1 CTSD CTXN3 CWC27 CX3CR1 CXCR4 CYB561A3 CYB5A CYB5B CYP1A1 CYP1B1 CYP26A1 CYP26B1 CYP7B1 CYRIA DAB2 DACH1 DACT1 DAP3 DBH DBX2 DCAF13 DCC DCTD DDX11 DDX19A DDX5 DDX52 DDX59 DDX60L DEGS2 DEK DENND4C DEPTOR DESI2 DET1 DEXI DFFA DGKQ DGUOK DHX30 DHX9 DICER1 DLG2 DLX3 DMRT2 DNAAF11 DNAH14 DNAJC22 DNAJC5B DNASE1 DNMBP DNMT1 DOCK10 DOK2 DPP9 DR1 DSEL DSN1 DST DTNBP1 DTWD1 DUSP1 DUSP10 DUSP4 DVL2 DVL3 E2F3 E2F8 ECD ECE1 EDN1 EEF2 EEIG1 EFCAB13 EFCAB7 EFNA5 EGLN3 EGR2 EHF EIF3G EIF4E2 ELF3 ELF5 ELP5 EMP2 ENG ENGASE ENHO ENO4 ENOX1 ENPP7 EPB41L5 EPC2 EPG5 EPHA2 EPHA4 EPHA6 EPHB3 EPHX1 EPN3 ERC1 ERCC4 ERGIC3 ERN1 ERRFI1 ERV3-1 ERVH48-1 ESRP2 ETAA1 ETV1 ETV3 EVC EXOC2 EXOC3L1 EXOC4 EXOSC1 EXT1 EYA2 FAM13C FAM167A FAM168A FAM174B FAM180A FAM186B FAM219A FAM222A FAM241B FAM43A FAM78B FAM81A FARP1 FAS FBLN1 FBN3 FBXL22 FBXL3 FBXL4 FBXO32 FBXO38 FBXW4 FBXW7 FCF1 FGD2 FGD6 FGF10 FGF14 FGF18 FGFR4 FKBP9 FMN1 FMO2 FN1 FOSL2 FOXC1 FOXK1 FOXL1 FOXN3 FOXO1 FOXO3 FOXP1 FPGS FRMD3 FRMD4A FRMD8 FSIP2 FXN FYN FZD1 GABBR2 GABRP GADD45B GALM GALNT1 GALNT18 GAPT GAREM2 GATA2 GCA GCSAM GDI2 GFPT1 GFRA2 GGT7 GINS4 GK5 GKAP1 GLMN GMCL1 GMDS GNAO1 GNLY GOLGA8A GOLT1A GP1BB GPATCH2 GPATCH2L GPD1L GPM6B GPR107 GPR143 GPR153 GPR68 GRIA2 GRIP1 GRPEL1 GRWD1 GTF3C4 GULP1 GYPC GZMK HACE1 HACL2 HAS2 HAUS8 HCLS1 HDDC2 HELB HERC1 HERC6 HERPUD2 HEY2 HHIP HIF1AN HIF3A HIPK3 HIVEP2 HK3 HLA-A HLA-C HLA-E HMG20A HMGCLL1 HNF1A HPSE HS3ST1 HS3ST2 HS3ST3B1 HSCB HSD17B6 HSPB8 HSPBAP1 HTRA3 HUNK HYCC1 IBA57 ID2 IDH3B IDUA IFNE IFNGR1 IFT81 IGSF10 IGSF23 IL10RA IL12RB1 IL15RA IL21R IL22RA1 IL6ST IMMP2L INHBB INPP5E INTS4 IP6K2 IPCEF1 IPO7 IPO8 IPPK IQSEC1 IRF2BP2 IRF4 IRF9 IRS1 IRX1 ISCA2 ISG15 ISL2 ISM1 ISOC1 ISX ITGAV ITGB1 ITGB3BP ITPRIPL2 IZUMO4 JUN JUND KCMF1 KCNE1 KCNG3 KCNH8 KCNIP2 KCNIP3 KCNJ11 KCNJ15 KCNMA1 KCNMB1 KCTD11 KDM2B KDM4A KDR KIDINS220 KIF1B KIF20B KIF26A KIF26B KIF9 KIFBP KIRREL3 KLC4 KLF3 KLF4 KLF6 KLHDC1 KLHL27 KNTC1 KPNB1 KRABD4 KRAS KRR1 KRT19 KRT79 KRT8 LACC1 LAMA2 LAPTM4A LARGE1 LAYN LBX1 LCOR LCTL LDLRAD2 LEF1 LEPR LIG1 LIMA1 LIPC LITAF LMNA LNX1 LPAR1 LPIN2 LRIG1 LRMDA LRP1B LRP5 LRRC17 LRRC37B LRRC71 LRRN1 LRRN3 LTAP1 LTF LUZP2 LY6G5C LY86 LY96 LYPD1 LYRM9 LYSMD2 LYSMD3 LYZ LZTS1 MACF1 MACO1 MACROD2 MAD1L1 MAGEB17 MAGEE2 MAML3 MANSC1 MAP1LC3B MAP2K4 MAP4 MAPK10 MAPKAPK3 MARK1 MASP1 MAST2 MAU2 MBOAT2 MCFD2 MCTP1 MDH1 MDM2 MECOM MED26 MEIS2 MFGE8 MGAT4C MGST2 MICAL3 MICU1 MID1 MID1IP1 MIER1 MINDY4 MLF1 MLF2 MLH1 MLLT11 MMP14 MMP16 MORC2 MPEG1 MPP7 MPZL2 MRAP MRFAP1 MRM3 MRPS18A MRTFA MSR1 MSRB3 MSTO1 MSX2 MT2A MTBP MTHFD1L MTSS1 MTUS1 MTX2 MVB12B MVK MX2 MXI1 MYCL MYD88 MYEOV MYL10 MYL9 MYO16 MYO1E MYO5B NAA25 NAB1 NAB2 NAPG NAT10 NAV3 NCKAP5 NCOA2 NDRG1 NDUFAF5 NDUFB9 NDUFV2 NEB NECTIN3 NEU3 NF1 NFATC3 NFATC4 NGF NHLRC1 NIBAN2 NIF3L1 NKAIN1 NKX2-5 NLN NLRP2 NMI NMNAT2 NOG NOL4 NOTCH1 NOXO1 NPHP4 NPNT NPVF NPW NR1D1 NR1D2 NREP NRF1 NRIP3 NRN1 NRP1 NSDHL NUAK2 NUBPL NUP107 NXPH3 OARD1 OBI1 OFD1 OLFML1 OLFML2B OLIG3 ORC2 ORC4 ORC5 OSBPL5 OSBPL9 OSR1 OSTF1 OSTM1 OTUD6B OTX1 OXNAD1 PAM PAPLN PAPOLG PAQR8 PARVA PATE4 PAWR PAX5 PAX9 PBX3 PCDH18 PCED1B PCLO PCSK1 PCSK5 PDCD1LG2 PDCL3 PDE4D PDE7A PDE9A PDGFA PDGFB PDGFRL PDHX PDIA4 PDIA6 PDLIM1 PDLIM5 PEAK1 PEMT PEX14 PFKFB4 PGCKA1 PGM1 PGM2L1 PGR PHACTR2 PHF11 PHF20L1 PHF6 PHKB PHLDB1 PHLPP2 PHYHIPL PI4K2B PIANP PICALM PIP4K2A PITPNB PITX1 PKD2 PKIA PLA2G12B PLA2G15 PLAC1 PLBD1 PLCB1 PLCH1 PLCXD2 PLEKHG4 PLEKHO2 PLIN2 PLK2 PLPP1 PLPP7 PLPPR5 PLXDC2 PMEPA1 PMFBP1 PNMA1 PNMA8A POC5 POLA2 POLR2A POLR3H POMC POU3F1 PPARG PPARGC1A PPBP PPM1D PPME1 PPP1R12A PPP1R12B PPP1R3B PPP1R3C PPP2R5C PPP3CB PPP4R1 PPY PRAG1 PRDM10 PRDM2 PRELID2 PREPL PRICKLE2 PRKD1 PRMT6 PRPS1L1 PRR5-ARHGAP8 PRRX2 PRSS27 PRSS41 PSAP PSMA7 PSMB9 PSMD1 PSMG1 PTAR1 PTCH2 PTK2B PTP4A2 PTPDC1 PTPN13 PWWP2A QPCT QTRT1 RAB11FIP2 RAB3IL1 RAB6B RAB7A RAD18 RAD51B RAD52 RAI1 RAI14 RALA RANBP6 RAP1B RAP2A RASSF10 RAVER2 RBBP4 RBFOX1 RBKS RBM15 RBM25 RBM39 RBM5 RBM6 RBP7 RBX1 RCN1 RCOR1 RELL1 RELT REV1 REV3L RFLNB RFT1 RFX2 RFX3 RFX7 RFX8 RGS17 RGS3 RHBDF2 RHOU RIF1 RILPL1 RIMS2 RIOK1 RIPOR3 RMC1 RMDN2 RMI2 RND3 RNF121 RNF144B RNF180 RNF185 RNF19A RNF32 RNF38 RNFT1 RPF2 RPL22 RPL37A RPL39L RPS12 RPS6KA1 RPS6KC1 RRM2 RRP7A RTL6 RTP4 RUBCNL RUNX1T1 RUNX2 RUVBL1 RWDD2A RYK SACK1F SACS SAFB2 SAMD12 SAMD4A SAMHD1 SART1 SATB2 SAXO6 SBNO2 SCAF11 SCAF4 SCFD1 SCMH1 SCNN1B SDCCAG8 SEC16B SECISBP2 SEMA4A SEPHS2 SERINC2 SERPINE2 SETMAR SF3B2 SFMBT1 SGK1 SGTB SH2D6 SH3PXD2B SH3TC2 SHC2 SHISA6 SHPRH SIGLEC15 SIL1 SIPA1L1 SIRT1 SLAMF6 SLC12A2 SLC12A5 SLC13A2 SLC16A9 SLC20A1 SLC22A16 SLC24A3 SLC25A12 SLC25A26 SLC25A4 SLC25A45 SLC25A46 SLC29A4 SLC2A1 SLC2A10 SLC30A3 SLC35H1 SLC38A10 SLC38A2 SLC38A6 SLC41A3 SLC44A2 SLC4A11 SLC4A7 SLC60A2 SLC68A1 SLC71A2 SLC7A11 SLC9A1 SLC9A7 SLCO2A1 SLFN5 SLITRK1 SMAD7 SMARCA2 SMARCC1 SMIM2 SMURF2 SMYD3 SNAI1 SNAP47 SND1 SNN SNRNP48 SNTA1 SNTB1 SNX3 SNX7 SNX9 SORBS1 SOST SOX2 SOX5 SOX6 SOX9 SPCS2 SPEF2 SPG11 SPHK1 SPOCK2 SPON1 SPRR2G SPRY4 SPSB1 SPTB SRP19 SRPX SSH3 SSPN SSTR2 ST14 ST3GAL1 STAC2 STARD13 STAT3 STAT4 STAT6 STING1 STIP1 STK31 STK38L STMND1 STPG1 STS STX11 SUCLG1 SUGP2 SUSD1 SUSD2 SVIL SYNC SYT17 SYT4 SYT7 SYTL2 TAF11 TAFA1 TASOR2 TBCC TBCEL TBL1XR1 TCF20 TDRD7 TEF TENT5A TESMIN TEX264 TFAM TFAP2A TFEC TFIP11 TGFBR3 THBS4 THOC7 THOP1 THSD7A THY1 TIGD4 TIMM17A TIMM21 TIMM44 TIPIN TLR1 TLR5 TM2D1 TM4SF1 TM4SF4 TMCC3 TMEM131 TMEM14B TMEM154 TMEM160 TMEM164 TMEM169 TMEM179 TMEM182 TMEM200A TMEM215 TMEM260 TMEM41B TMEM63A TMEM9 TMEM92 TMOD2 TMPRSS13 TMPRSS2 TMPRSS3 TMPRSS6 TMX4 TNFSF10 TNFSF15 TOX TP73 TPRG1 TRA2A TRAF3IP2 TRAF5 TREM1 TRIB1 TRIM2 TRIM29 TRIM35 TRIM56 TRIM69 TRIOBP TRIP4 TRMT13 TRMT1L TRMT6 TRPC4 TRPS1 TRRAP TSC22D3 TSPAN11 TSPAN17 TSPAN3 TSPYL5 TTC17 TTC29 TTC32 TUFT1 TXNL1 TYROBP TYSND1 TYW3 UBA7 UBE2D2 UBOX5 UBR2 UBR5 UBXN10 UBXN4 UCN2 UFM1 UGCG UGGT2 UHRF1 UHRF2 ULK4 UROD USP1 USP12 USP20 USP38 USP40 UTP4 UTP6 UXS1 VAC14 VCX3B VEGFA VEZT VIT VMP1 VPS37B VPS41 VRTN VTA1 VTI1A VWA8 WASHC4 WASHC5 WDPCP WDR1 WDR59 WDR7 WDR76 WDR83OS WEE1 WFDC1 WFDC2 WNT2 WRNIP1 WWOX XBP1 XIRP2 XPNPEP1 XXYLT1 YAP1 YKT6 YWHAZ ZBTB20 ZBTB37 ZBTB7B ZBTB7C ZBTB8A ZC2HC1A ZC3H15 ZC3H4 ZC3H7A ZC3HAV1 ZCCHC14 ZCCHC2 ZCCHC7 ZDHHC12 ZDHHC14 ZDHHC16 ZDHHC9 ZFP36L1 ZFP36L2 ZFYVE16 ZFYVE26 ZIM2 ZNF114 ZNF138 ZNF148 ZNF195 ZNF229 ZNF280D ZNF286A ZNF343 ZNF367 ZNF384 ZNF385D ZNF429 ZNF436 ZNF469 ZNF483 ZNF502 ZNF503 ZNF564 ZNF593 ZNF621 ZNF638 ZNF664 ZNF680 ZNF699 ZNF736 ZNF771 ZNF81 ZNF821 ZNF827 ZNF879 ZSCAN21 ZSWIM2 ZSWIM5 ZSWIM9

Column: 41588_2019_564_MOESM3_ESM.xlsx-Table6-Duplications_TADs-Unnamed_5
Caption: Previous reports have indicated that TADs are a largely cell-type-invariant feature of genome organization4,**1**  Supplementary Tables 1–11
Genes (1319): ABCA3 ABCA4 ABCC3 ABCC5 ABCD3 ABCE1 ABHD15 ABL1 ACAA2 ACAD9 ACADM ACKR3 ACSF3 ACSS3 ACTA1 ACTL9 ACTR3 ADAM11 ADAMTS16 ADAMTS7 ADD2 ADM ADORA2A ADRA2A ADRB1 AFF1 AGPS AGT AGTPBP1 AHCTF1 AHI1 AHSA1 AIMP2 AJAP1 AK2 AK4 AK9 AKAP7 AKR1B10 AKR1E2 ALAS1 ALDH1B1 ALDH8A1 ALG1L2 ANAPC16 ANGPTL2 ANGPTL8 ANK3 ANKDD1A ANKEF1 ANKRD13A ANKRD17 ANKRD18A ANKRD34C ANKRD40 ANKRD6 ANKRD7 ANKS6 ANO1 ANXA2 AP3D1 AP3M1 AP5B1 APC APCDD1 APEH APOB APOE APOH ARAF ARHGAP24 ARHGAP32 ARHGAP5 ARHGEF18 ARID1A ARID4A ARK2C ARL4D ARL6IP5 ARL6IP6 ARL8B ARMC2 ARMC5 ARMC6 ARRDC3 AS3MT ASAH1 ASB14 ASCC3 ASIP ASPN ASPRV1 ASS1 ATAD3A ATE1 ATF1 ATG14 ATG16L2 ATG3 ATL2 ATP10B ATP1A1 ATP23 ATP5MGL ATP6V1A ATXN3 AWAT2 AXIN2 B3GALNT2 B3GALT5 B3GNT7 BACE1 BAMBI BAP1 BARX1 BARX2 BAZ2B BBLN BBS1 BCAS4 BCAT2 BCL2 BCL7C BCOR BCS1L BDH1 BEGAIN BEND3 BEND6 BEST1 BFSP1 BHLHE40 BICDL1 BIN3 BIRC3 BMAL1 BMP2 BMP6 BMPER BMPR1B BNIP1 BPHL BRD2 BRI3BP BST2 BTBD10 BTC BTNL8 C10orf67 C10orf95 C19orf44 C1D C1R C1S C1orf105 C1orf21 C2CD2 C3orf18 C3orf80 C5AR1 C5AR2 C5orf47 C6 CACNA1C CACNA1D CACNA2D4 CALB1 CALCRL CALR CAMTA1 CAND1 CAPRIN1 CARD8 CARHSP1 CARMIL2 CASP10 CASP8 CASP8AP2 CASZ1 CAV1 CBLN1 CBY1 CBY2 CC2D1B CC2D2B CCAR2 CCDC126 CCDC134 CCDC14 CCDC146 CCDC42 CCDC59 CCDC71L CCDC80 CCDC92 CCM2 CCN6 CCNB2 CCND1 CCNL1 CCP110 CCR4 CD180 CD1C CD200R1L CD44 CD82 CDC25B CDC37 CDC42EP2 CDH2 CDK1 CDK13 CDK16 CDK19 CDK9 CDKN1C CDKN2A CDYL2 CEACAM19 CELA2A CELF4 CENATAC CENPB CENPV CENPW CEP170B CEP78 CERS5 CERS6 CETP CFAP418 CGRRF1 CHDH CHERP CHMP5 CHMP6 CHRD CHRDL1 CHRDL2 CHRM2 CIAO2B CINP CKB CLDN1 CLEC3B CLGN CLIC4 CLPP CLSTN3 CLVS1 CMA1 CMC1 CNBP CNEP1R1 CNGB1 CNIH3 CNOT11 CNOT2 CNOT6L CNRIP1 COA4 COA5 COL4A3 COL4A5 COL5A1 COL6A3 COPS7A COPS8 COPZ2 COX10 CPLANE1 CPLX2 CPPED1 CPSF6 CRCP CRIP2 CRNKL1 CSDC2 CTCF CTCFL CTNNBL1 CTR9 CTTN CUEDC1 CUL2 CXCL14 CYB5B CYB5R3 CYCS CYP26B1 CYP39A1 CYP4B1 CYREN DAAM1 DAND5 DCAF4 DCAF5 DCHS2 DCP1B DDR1 DDX6 DEMA1 DENND5B DEPDC1B DEPDC5 DESI2 DHFR DHX15 DHX29 DHX30 DIO3 DIPK1B DIPK2A DIRAS3 DIS3L DISP3 DKC1 DKK2 DLEU7 DLGAP4 DLST DMAC1 DNA2 DNAI7 DNAJC1 DNAJC6 DNM1 DNMT3A DNTTIP2 DOCK10 DOCK3 DOK6 DPH6 DPP10 DRC12 DRG1 DSCAML1 DSP DST DTX3 DUSP10 DUSP6 E4F1 EAPP EBF1 ECSCR EDF1 EEF1A2 EFCAB12 EFEMP1 EGLN3 EHF EIF3M EIF4EBP3 EIF4ENIF1 EIF5 ELAVL2 ELK3 ELMO1 ELMOD2 ELOVL3 ELOVL7 EMP1 ENC1 ENHO ENO1 ENOX2 ENPP2 ENTHD1 ENTPD1 EPAS1 EPCIP EPHB1 EPHB3 EPM2A EPYC ERAL1 ERCC3 ERCC4 ERCC6L2 ERH ERI1 ETFA ETNPPL ETS2 ETV1 F3 FAM110B FAM110D FAM153A FAM227A FAM241B FAM78A FAM91A1 FANCA FANCC FANCE FAT4 FBLN7 FBXO28 FBXO33 FBXO41 FBXO44 FBXW10B FCRL3 FER FFAR4 FGD3 FGF16 FGFBP3 FGG FGR FHDC1 FHL1 FHOD3 FIZ1 FKBP8 FLACC1 FLRT3 FLYWCH2 FMNL2 FOLH1 FOS FOXA1 FOXC1 FOXD3 FOXF1 FOXO1 FRMD5 FRMD6 FRRS1L FUCA1 FZD2 FZD8 G2E3 GABRB2 GABRP GADD45B GAL GALM GALNT16 GALNT17 GALNT2 GARNL3 GATA4 GATD3 GCSAM GDAP2 GDF5 GEMIN7 GEN1 GFPT2 GGACT GIMAP8 GLI2 GLIS3 GLP1R GLRA2 GLRX GMEB1 GNA11 GNB2 GNLY GOLGA2 GPA33 GPAM GPAT2 GPR135 GPR160 GPR88 GPRC5A GPX7 GRAMD1C GRAMD4 GRB14 GRHL2 GRIK3 GRIK4 GRK5 GRN GSE1 GSG1L GSK3B GSTA1 GTF2E2 GTF2H3 GTF2H5 GTF3A GULP1 GUSB H2BC11 H3-5 HADHB HAS3 HAUS8 HCCS HDAC9 HEBP2 HECTD2 HELB HERPUD1 HEYL HHIPL2 HILPDA HINT1 HIVEP1 HK1 HK2 HMG20A HMGA1 HMGXB4 HNRNPA3 HPS6 HS1BP3 HS3ST1 HS3ST3A1 HSD17B13 HSF2BP HTATIP2 HYDIN HYOU1 IBSP ID3 ID4 IFNAR2 IFNG IFT27 IFT70A IFT81 IGFBP4 IKBKB IKZF3 IL16 IL17C IL27RA IL33 IL33R IL34 IL6 IMPACT INHBA INIP INTS14 IP6K2 IPO5 IPO7 IQGAP2 IQGAP3 IRF2 IRS2 ISOC1 ITCH ITGA6 ITGB1BP1 ITIH5 ITPKB JAK2 JARID2 JCAD JDP2 KAT5 KAT6B KATNAL2 KBTBD7 KBTBD8 KCNA3 KCNAB3 KCNB1 KCNE3 KCNK12 KCNK7 KCNMA1 KCNN2 KCTD3 KCTD7 KDM3A KDM4C KDM6B KHDRBS3 KHSRP KIAA1586 KIAA1958 KIF18A KIF1B KIF20B KIF26B KIF2A KIF5C KIF9 KIRREL1 KIT KLF12 KLF3 KLHDC10 KLHL36 KMT2E KNOP1 KY L2HGDH L3MBTL2 LAMA4 LCE3E LCN2 LDB2 LDLRAD2 LDLRAD3 LDLRAP1 LEFTY1 LGALSL LGR6 LHFPL6 LIF LIMCH1 LINGO4 LITAF LIX1 LMAN2 LONRF1 LPP LRAT LRATD2 LRIG3 LRMDA LRRC17 LRRC31 LRRC37A3 LRRC37B LRRC38 LRRC39 LRRC41 LSAMP LSM10 LSM5 LTA LTV1 LY9 LYPD6 LYPLAL1 MACF1 MACROD2 MAGI1 MAGIX MALSU1 MAMDC2 MAP1S MAP3K1 MAP4 MAP4K4 MAPRE2 MARCKSL1 MARK3 MAST2 MAST4 MATCAP2 MAX MBIP MCAM MCHR1 MCMDC2 MCTP2 MCU MDH1 ME3 MED15 MED21 MEIS3 MELK MEX3C MFAP3L MFSD11 MGARP MGAT3 MGAT5 MGST2 MICA MICALL2 MICB MICU1 MID1IP1 MIXL1 MLLT3 MLXIP MMAB MMADHC MMP1 MN1 MNMIP1 MOB3C MOCOS MPHOSPH9 MPLKIP MPO MRAP2 MRC2 MROH8 MRPL2 MRPL21 MRPS30 MRPS33 MSC MSL3 MSRA MSTO1 MTMR3 MVD MYCT1 MYF6 MYL10 MYLK4 MYNN MYO1B MYO1D MYO5A MYO5C MYO7B MYOD1 MYRF MYRIP NABP1 NAGA NAPG NARS2 NAT1 NAV2 NAV3 NBEA NBPF1 NBPF3 NCOA3 NDEL1 NDRG3 NDUFA11 NDUFA8 NDUFAB1 NDUFC1 NECTIN1 NEDD4L NEDD9 NF2 NFAM1 NFAT5 NFE2L3 NFIA NFKB2 NFRKB NGB NGDN NHSL3 NID1 NKX2-5 NKX6-1 NLGN1 NLRC5 NME1-NME2 NOCT NOL11 NOP10 NOTUM NPAS2 NPAS3 NPIPA5 NPTX1 NPTXR NQO1 NR3C1 NR3C2 NR4A3 NRP2 NSD2 NSG1 NSMCE2 NTM NTN1 NTN4 NTRK1 NTRK2 NTSR2 NUAK1 NUDT12 NUFIP1 NUGGC NUP50 NYAP2 OAS1 OAS3 OCM ODAD4 OIT3 OR1F1 ORAI1 ORC2 ORC5 OSBPL9 OSR1 P2RY1 P4HB P4HTM PACRG PAG1 PAK3 PALB2 PALD1 PALM3 PAMR1 PANK1 PAPPA PARD3B PARM1 PATL1 PAXBP1 PBX4 PCLAF PCSK1 PDCD4 PDE1B PDE3B PDE4D PDE7A PDE7B PDHX PDLIM3 PDPR PEF1 PELI1 PELI3 PEX14 PFAS PFKFB3 PGAM1 PGAP2 PHACTR2 PHACTR3 PHF20 PHF21B PI15 PIAS1 PICK1 PID1 PIEZO2 PJA2 PKD1 PKP2 PLCB4 PLCL2 PLD4 PLEK PLEKHB1 PLXNA1 PMFBP1 PMS1 PNO1 POLK POLR3A POU5F1B POU6F1 PPARA PPARGC1B PPAT PPIL3 PPM1B PPM1D PPP1CB PPP1R12A PPP1R12B PPP1R2 PPP2R2B PPP2R3A PRDM1 PRDM15 PRELP PREX1 PRG4 PRIM2 PRKAR2A PRKCQ PRL PRNP PROX1 PRR22 PRRG4 PRSS23 PSMD11 PSMD7 PSMD9 PSME3IP1 PSMG2 PTBP3 PTCD3 PTGDS PTGES PTGR2 PTGR3 PTHLH PTMA PTPN1 PTPN3 PTPRJ PTTG2 PURA PUS7 PXDC1 PYROXD2 QTMAN R3HCC1L RAB11FIP2 RAB11FIP4 RAB11FIP5 RAB20 RAB24 RAB27B RAB28 RAB33B RAB3D RAB4A RABGAP1L RABGEF1 RAD9A RALGPS2 RALY RAP2A RAPGEF1 RARB RARG RASD2 RASGRF2 RAVER2 RBFOX1 RBM17 RBM26 RBM45 RBPJ RCN2 RCN3 REEP3 RELT REPS2 RERG REV3L RFK RFX3 RFX5 RGCC RGL1 RGL3 RGS3 RGS4 RGS9 RHCG RHOB RIMS2 RIN3 RIPOR1 RIPOR3 RLF RNASEH2C RNF220 RPAP3 RPL26L1 RPL30 RPN2 RPP38 RPRM RPS12 RPS13 RPS14 RPS15 RPS24 RPS3 RPS6KA5 RRM2B RSPO3 RTN1 RTN4R RUMY3 RUNX1T1 RUNX2 RWDD4 RXFP1 RYBP S100A16 S100A7 SAMD12 SAMD3 SAMD9 SBF2 SCARA5 SCCPDH SCD SCG2 SCLY SDC1 SDK1 SEC23IP SEC24B SEC62 SEMA3A SEMA3D SEMA7A SENP1 SERP1 SERP2 SETBP1 SETD4 SETD5 SFMBT2 SFTPB SFXN2 SFXN3 SFXN5 SGCA SGIP1 SH3BP4 SH3PXD2B SH3TC2 SHF SIDT1 SIGLEC1 SIK1 SINHCAF SIT1 SLC12A2 SLC16A3 SLC16A5 SLC1A2 SLC1A3 SLC1A5 SLC25A20 SLC25A24 SLC26A9 SLC27A6 SLC28A2 SLC2A5 SLC34A2 SLC35F5 SLC35F6 SLC37A3 SLC38A1 SLC38A4 SLC38A9 SLC41A3 SLC44A2 SLC45A1 SLC4A1AP SLC60A2 SLC6A16 SLC6A6 SLC7A2 SLC8A1 SLC9A9 SLITRK6 SMAD1 SMAD3 SMAD7 SMARCA4 SMC5 SMCR8 SMIM14 SMIM15 SMIM2 SMOX SMURF2 SMYD3 SNAI3 SNAP25 SNAPC1 SNN SNRK SNRNP27 SNTB1 SNU13 SNUPN SNX10 SNX11 SNX32 SOCS1 SOD2 SORBS3 SORCS2 SORL1 SOSTDC1 SOX13 SOX4 SPAG9 SPATA13 SPATA32 SPC24 SPDYE1 SPOCK3 SPP2 SPRED1 SPRY2 SPRYD3 SREK1 SRR SRSF1 SRSF2 SRSF5 SRSF7 SSH2 SSH3 SSPN SSR2 SSTR2 ST14 ST3GAL1 ST3GAL4 ST3GAL6 ST6GAL2 ST6GALNAC5 STMND1 STN1 STX11 STX16 STX4 STXBP5 STXBP6 SUCLA2 SUCLG2 SULF2 SULT4A1 SUMF1 SUPT3H SURF6 SV2B SYCP2 SYK SYNE1 SYNJ2BP SYS1 TAF1B TAF8 TANC1 TAOK1 TAPT1 TARDBP TARS1 TASOR2 TBC1D14 TBC1D2 TBC1D2B TBCEL TBL1X TBX2 TCF12 TCF24 TCHH TCL1A TCP11L2 TCTN1 TEAD1 TENM4 TENT5C TESMIN TESPA1 TFAP2A TFCP2L1 TFPI TGFB3 TGIF1 THADA THAP11 THAP3 THRAP3 THSD7B TIAM2 TICRR TIE1 TIGD2 TIMM17A TJAP1 TJP3 TLCD4 TLN2 TM4SF4 TM7SF3 TMBIM6 TMCC1 TMED5 TMED9 TMEM114 TMEM125 TMEM131L TMEM135 TMEM164 TMEM170A TMEM170B TMEM182 TMEM201 TMEM209 TMEM240 TMEM41A TMEM54 TMEM65 TMEM69 TMEM88 TMX1 TNFAIP3 TNFRSF1B TNKS TNS1 TOMM40 TOMM5 TOMM7 TOP2A TP53RK TPBG TPH1 TPP2 TPRG1 TPST1 TRA2A TRAF2 TRAK1 TRAT1 TREH TREX1 TRIB2 TRIM11 TRIM2 TRIM39 TRIM62 TRIM9 TRMT44 TRMT61B TRPC6 TSC22D2 TSLIG2 TSNAXIP1 TSPAN8 TSPAN9 TSPOAP1 TTBK1 TTC12 TTL TTYH2 TUBB2B TUBG1 TUT1 TWIST1 TXNDC5 TYRO3 TYSND1 UBALD1 UBE2D2 UBE2E1 UBE2U UBE3C UBIAD1 UCN2 UNC45A UNC5B UNC5C UNC93B1 URM1 USP1 USP30 USP8 UTP20 VAMP3 VBP1 VCAM1 VCX3B VDR VEZT VIRMA VPS13C VPS29 VPS4A WDR13 WDR26 WDR4 WDR48 WDR59 WDR5B WDR72 WDR75 WDTC1 WHRN WIPF3 WNT4 WWP2 XBP1 XRRA1 YIPF6 YPEL5 ZBED8L ZBTB17 ZBTB40 ZFAT ZFHX3 ZFP36L2 ZFP64 ZFP90 ZFPM2 ZHX2 ZMIZ1 ZMYND8 ZNF101 ZNF14 ZNF146 ZNF177 ZNF200 ZNF212 ZNF277 ZNF365 ZNF385D ZNF469 ZNF503 ZNF518B ZNF529 ZNF541 ZNF543 ZNF589 ZNF639 ZNF675 ZNHIT3 ZPLD1 ZSWIM6
